Source: Rummagene, which extracts columns of genes from supplementary tables. Genes are given as human symbols even where the study used another organism, and not in the table's order.

Genes (14): CIDEA FGF21 FGFR1 THRB PPARG KLB RNF125 PRDM16 PPARA DIO2 PPARGC1A THRSP SLC2A1 SREBF1
Column: mmc1.docx-0-Unnamed_0
Caption: Multimedia component 1

Genes (25): CCL13 HLA-DQA1 HLA-DMB IL10 LY96 SIGLEC1 HLA-DMA CCL18 HLA-DRB1 CD200R1 CXCL3 HLA-DPA1 HLA-DRA HLA-DQB1 CCL19 LILRB4 HLA-DRB5 CD180 MSR1 SPIC HLA-DPB1 CCR1 HMOX1 CD86 CD163
Column: mmc1.docx-1-Gene
Caption: Multimedia component 1

Genes (34): CD200R1 TLR2 HLA-DMA HLA-DRA CD33 TLR4 TGM2 CCL18 CD68 HLA-DPB1 HMOX1 ACTB LY86 FCER2 CCL22 TFRC IDO1 CXCL10 CD163 HLA-DQB1 CCL19 SPIC IL10 CD80 SOCS1 SLC40A1 LILRB4 CD86 CD180 SELPLG MRC1 IL1B CCL13 FCGR1A
Column: mmc1.docx-2-Gene
Caption: Multimedia component 1

Paper: PMC7554650
